Gene lists read by software from the paper's tables and supplementary files (Rummagene). Names were converted to human gene symbols, whatever the organism studied; row order is not kept.

Genes (30): ANGPTL8 APOB APOC1 APOC2 CDH5 CDKN2B COLEC11 CSNK2A1 DNM2 EPOR ERP29 FN1 IGF1R IL15RA IL5RA LDLR MAPKAPK5 MGAT4B MORF4L1 MTAP OPCML PCSK9 PLG PRKN PSMA4 SIGLEC7 SORCS2 TCP1 TNFRSF6B ZNF180
Column: main.nxml-Table_1-Protein-coding_Genes; mmc1.docx-0-TableS1_The_lowest_P_values_of_for_the_SNPs_within_1_Mb_of_each_of_30_candidate_genes_7

Genes (27): ANGPTL8 APOC1 APOC2 CDH5 CDKN2B COLEC11 CSNK2A1 DNM2 EPOR ERP29 FN1 IGF1R IL15RA IL5RA LDLR MAPKAPK5 MGAT4B MORF4L1 MTAP PCSK9 PRKN PSMA4 SIGLEC7 SORCS2 TCP1 TNFRSF6B ZNF180
Column: main.nxml-Table_2-Gene_Symbol

Genes (21): ANGPTL8 APOC1 APOC2 CSNK2A1 DNM2 ERP29 FN1 IGF1R LDLR MAPKAPK5 MGAT4B MORF4L1 OPCML PLG PRKN PSMA4 SIGLEC7 SORCS2 TCP1 TNFRSF6B ZNF180
Column: mmc1.docx-1-Table_S2_Overlap_of_significant_genes_between_CAD_and_other_traits

Genes (12): APOB APOC2 CDH5 COLEC11 CSNK2A1 DNM2 EPOR FN1 IGF1R MTAP PCSK9 PLG
Column: mmc1.docx-2-Table_S3_Results_of_disease_enrichment_analysis_based_on_DisGeNET_4

Genes (21): APOB APOC1 APOC2 CDH5 CDKN2B COLEC11 DNM2 EPOR ERP29 FN1 IGF1R IL15RA IL5RA LDLR MGAT4B MORF4L1 MTAP OPCML PSMA4 SIGLEC7 TCP1
Column: mmc1.docx-3-Table_S4_The_cell-type_expression_specificity_of_21_genes_in_atherosclerotic_human_coronary_arteries_estimated_by_CELLEX

Paper: PMC11462259
